Source: Rummagene, which extracts columns of genes from supplementary tables. Genes are given as human symbols even where the study used another organism, and not in the table's order.

Genes (77): ATP5F1B, ATP5F1C, ATP5F1D, ATP5F1E, ATP5MC1, ATP5MC2, ATP5MC3, ATP5ME, ATP5MF, ATP5MG, ATP5PB, ATP5PD, ATP5PF, ATP5PO, BCL2L1, BCS1L, BEX3, CNOT7, COX10, COX11, COX15, COX4I1, COX5A, COX5B, COX6A1, COX6A2, COX6C, COX7A1, COX7A2, COX7B, COX7C, COXFA4, CYC1, CYCS, DPEP3, GATB, MBD3, NDUFA10, NDUFA2, NDUFA3, NDUFA5, NDUFA6, NDUFA7, NDUFA8, NDUFA9, NDUFAB1, NDUFB1, NDUFB2, NDUFB3, NDUFB4, NDUFB5, NDUFB6, NDUFB7, NDUFB8, NDUFC1, NDUFC2, NDUFS1, NDUFS2, NDUFS3, NDUFS4, NDUFS5, NDUFS6, NDUFS7, NDUFS8, SDHA, SDHB, SDHC, SDHD, SURF1, SURF2, UQCR11, UQCRB, UQCRC1, UQCRC2, UQCRFS1, UQCRH, UQCRQ
Column: pone.0003288.s007.xls-SuppleTableForSupFig2_GSEAData-Symbol
Caption: at the top of the ranked list showed strong relevance with diabetes, and metabolism (**Table S3**)  The complete list of ranked pathway-level differentiated genes of the No. 1 term (Oxidative Phosphorylation) in Table 1. The call values for sample-level differentiated genes of these genes are also included in the file.(0.06 MB XLS)  Click here for additional data file

Paper: PMC2546449
